Source: Rummagene, which extracts columns of genes from supplementary tables. Genes are given as human symbols even where the study used another organism, and not in the table's order.

Genes (22): TREM2, PPBP, NTRK2, FCGR3A, MRC1, HLA-DRA, ITGAM, C5AR1, HCK, JCHAIN, PTPRC, SYK, C1QC, CXCL8, CPA3, FCER1G, SPP1, TYROBP, AIF1, CCR1, MMP9, GSTM1
Column: Supplementary_Data.pdf-0-Gene_name

Paper: PMC11637496
